Paper: PMC7666629
Source: Rummagene, which extracts columns of genes from supplementary tables. Genes are given as human symbols even where the study used another organism, and not in the table's order.

Column: IJE2020-1426846.nxml--Gene
Caption: data were expressed as a percentage relative to the GAPDH mRNA levels. Oligonucleotide primers (**Table 1**)  List of primer sequences used in PCRPER1PER2CRY1CRY2CLOCKBMAL1REV-ERBαAdiponectinAdipoR1AdipoR2GAPDH
Genes (7): BMAL1 CLOCK CRY1 CRY2 GAPDH PER1 PER2
